Paper: PMC11336640 (part 3 of 4)
Source: Rummagene, which extracts columns of genes from supplementary tables. Genes are given as human symbols even where the study used another organism, and not in the table's order.

Column: mmc1.xlsx-Depression-5HT1R
Genes (1643): HTR3B, CALB1, GC, ERBB4, PIP4K2A, CREBBP, NEB, ASH1L, ITIH4, GRIN1, NUCB2, SNCA, ARF1, IL10, SPP1, AARS1, AGER, GLB1, SOX5, LBR, CSNK1D, ESR2, ARX, CR2, JAZF1, PAX6, NAA10, CDC42BPB, KCTD15, GUSB, PAH, SLC1A1, FOS, NR1H2, GAD1, RERE, VRK2, AXIN2, CDKN3, SHOX, CSF2, CHD8, IL13, BMP2, SMARCA2, APOD, IL6, AP2S1, FGB, WAC, RIPK1, ENG, PRKCD, PICK1, EIF4G1, EPOR, ARSL, KDF1, HEPACAM, TPH1, CHRFAM7A, SEMA3E, GRM5, HSPA5, TSC2, CD79A, CTLA4, ALG3, UCN3, BDKRB1, PRRT1, PLXNA2, RAF1, VPS13A, TLR7, FTH1, B3GAT3, CRP, GABRA6, MYH6, IL7, TBX20, SHANK2, KISS1, FN1, SLC32A1, SLC17A6, ACE, CACNA1H, CSF1, NOS1AP, CYCS, MAPK1, PCDH9, ADRB2, PER1, ABCA1, ELP1, UBE2L3, CACNA1B, CXCR4, LDLR, ANXA1, NIPA1, PTEN, XBP1, THBS1, TRPV3, MMP7, UBQLN2, STX16, ITIH3, KMT2B, DAOA, ATP8B1, ZKSCAN3, MCCC2, ADRB1, PROKR2, IL17A, ARL3, SOD1, NLGN1, CASZ1, TG, CYP27A1, RPGRIP1L, TACR3, DVL1, BRCA1, POU1F1, IL1A, HRAS, CHRM1, HLA-A, CHRNB2, MTOR, MT-CO1, CNR1, DPYD, STUB1, SOD2, ARMC5, SETD5, POGZ, GPR39, ITPR3, RFC1, GAS1, ACTG1, SPG7, DEFB1, FBXO7, FGF12, GBA1, CD8A, EZH2, TWNK, GSTM1, QKI, VCP, HSPA1B, FUCA1, CST3, FADS2, NRG3, NCS1, KCNA1, CYP21A2, PNOC, ALB, JAG1, B3GLCT, HSD11B2, GRB10, TMEM161B, LCOR, VIPR2, POMC, CHD2, MLH1, FKBP5, CLCN1, LY86, DYRK1A, EGFR, PLCH1, TFAP2A, ATXN10, SHBG, PDE5A, PHF21A, SQSTM1, SATB2, TAC1, PINK1, KIF5C, TONSL, CRH, NTRK2, CNP, OXTR, CCL5, LTBP1, IDUA, RNASEH2B, RTN4R, PAX1, ZKSCAN4, DIO1, MEF2C, CDH2, RNPC3, VAMP2, HTR7, IL18R1, CPOX, CSNK2B, PIGY, VAPB, BHLHE40, KMT5B, PRKAR1A, FBXO31, DVL2, KCNQ2, IL23A, HTR2B, CCK, APC, ACSL4, ADNP, MYOD1, LTA, TTR, GHRL, MAOB, MAD1L1, DYNC2I1, SHOC2, CYP2B6, ALOX5, KAT6A, DTNBP1, SLFN12L, SELL, DHCR7, DMRT3, BCR, DUSP6, AKT3, IFT81, SLITRK1, FGF2, CDKN1A, SNCB, SLC45A1, PCLO, DNMT3A, GRIK2, PIGP, SCN5A, GAL, SUFU, CTNNB1, ACMSD, CAT, CLN6, F3, HDAC9, ZNF804A, FBN1, COL6A2, PDE11A, ADK, PYGM, FOXH1, OPRM1, HLA-DQA1, DIO3, SUMF1, PLCB4, GPX1, CASP1, SHC4, SLC26A2, PGBD1, SLC25A4, NRAS, SLC12A5, IGF2R, ZNF391, GIGYF2, HECTD4, DMRT1, OPN4, PLA2G2A, ABCB1, FGA, JARID2, XK, RAD21, KLHL41, CASR, TAF15, ATP13A2, ADORA2A, DLG3, FADS1, NCAN, APOL2, PDE1A, SLC1A4, C9orf72, MAP1LC3B, ANG, PTPRM, SYN1, HTR1B, HECW2, CD96, AGO1, KISS1R, SLC17A7, CLTRN, SST, GJB2, TSC1, CHL1, FOXG1, TMLHE, CNTN5, ADA2, CANT1, PDGFB, KCTD17, COMT, PON3, PALS1, GRM3, WDR11, QARS1, NOS2, PDE10A, MYT1L, MAP2K1, REST, LIPN, COL7A1, TSPO, DRD2, PPP2R2B, DNAH8, FOXC1, COG4, ACTL6B, PROK2, IL6R, HSPA1L, DISP1, PIK3C2A, KCNJ2, HS6ST1, TREX1, TRIM8, LRRC7, TUBB, TENM4, TAF13, CHMP2B, DYNC2H1, RNF135, CDH23, SCT, OPA3, AVPR2, POR, DCTN1, GNAL, KCNN3, OPRL1, CYP3A4, IGF1, SCGB1A1, AVP, SORT1, MAP1B, CREM, CACNG2, CCL2, CDH13, SRD5A2, KATNAL2, NOTCH3, LTA4H, ADGRA3, TBX4, KLF6, GABRD, FNDC5, NPPA, SPR, WDR26, HMOX1, BCHE, OLFM4, GNRHR, CAMK2B, LZTS1, CCBE1, TCF20, RIF1, AKT1, APAF1, ETS1, WWOX, NR1D1, STIL, IFNG, GRIK4, TPO, GGT1, CYP11B1, BMPR1A, BLK, PRNP, KDM6A, CTU2, PSAT1, CTNND2, GRK3, IRF8, MDGA2, ERVW-1, AFG1L, MATR3, VIP, NSMF, CYP2E1, DRD5, DUSP19, SNCAIP, MT-ND1, SPTBN1, ANXA5, CRHR2, BCL2, PF4, CYP17A1, GABRB1, PPP1R1B, IGF2, EHMT1, DNAJC6, ATRX, CCNF, CHCHD2, CACNA1I, FGFR1, GRM1, BCL11B, RIMS1, NR4A2, NHLH2, GABBR1, RIPK4, GHRH, NR2F1, GSK3B, FUS, HLA-C, GLIS3, EPHB1, MTNR1B, GCG, ACHE, MOBP, CCND1, IL4, CALB2, CBLN1, IL1B, UBE3B, MTHFD1, MBP, CHRNB4, RPS24, SCN9A, GLA, NR1H3, AMH, PON2, GABRB2, PIK3CA, VPS35L, AHI1, PQBP1, NTF3, HTR3A, CRY2, MSRA, PLCB3, MAPK14, RBFOX1, EGF, GIGYF1, ADA, GRIA4, GABRG2, NFE2L2, VPS13B, KLHL7, CYP19A1, UNC13A, ORM1, NPC2, GPC6, WFS1, ADAR, TYR, SIGMAR1, GNAI2, ZSCAN12, GAPDH, OPRD1, ADCY8, DNA2, CCKAR, CYP1A2, NR3C1, MPO, ARTN, KNG1, KCNJ11, STK32C, TBX21, NOTCH1, TNFRSF1A, ADRB3, BTBD16, SEMA3A, APOA1, USP48, DSCAM, GPR55, SHH, FHIT, NR1H4, ICAM1, GMNN, HFE, SORL1, HNRNPA1, EIF2AK3, MMP1, VWF, PVALB, AR, PTPRG, DNMT1, AVPR1A, APOE, CHRNA5, STAG2, CD86, NRTN, P4HTM, DMD, IAPP, TP63, SLCO1C1, CAPN3, COL9A2, PDE4B, NQO1, INPP1, MT-ND6, SYP, GRN, SP4, MACROD2, APOH, KL, ATP2B2, HGF, MKLN1, F5, PIGG, CHRND, MYO7A, PIK3CG, TSNAX, TNXB, ACE2, FMR1, DNM1L, KMT2E, NXN, BAX, CDON, WT1, DBH, ITGAM, TACR1, CASP9, FLG, ANXA2, SYN3, ELP4, JPH3, ATP6V1B2, ADM, CREB1, CASK, PIK3R1, DSEL, PCNT, GRIN2B, ACP1, RNF213, TF, TNFRSF1B, ERBB2, H2AC18, LRP8, IFNA2, DHH, LHX4, PYY, ATP1A3, HMGCR, NSD2, ESR1, G6PD, IL1R1, OPRK1, ARSB, L1CAM, GPC3, SLC39A13, EP300, SPEN, LCN2, CD4, NDEL1, PDE4D, BANK1, ARID1B, NR5A1, NTNG2, GLUD2, COG2, PIGA, HMBS, HP1BP3, SMPD4, FGF9, CYP2C9, OGDHL, PSEN1, PDYN, CX3CL1, RORB, HSPA1A, BHLHE41, TRPV1, EIF2B5, SETX, NPR3, PTCH1, SULT2A1, MED12, NPSR1, HDC, DOK7, FSTL1, TRANK1, PPOX, PIK3CD, HTR2A, LFNG, TIMP2, FZD2, DCANP1, VCAM1, GLUL, TNK2, RETN, NPC1, SELE, HCRTR1, SLC2A1, PSMB4, CHRM2, HTR2C, ARSA, FTO, SERPINA6, MCHR1, PCDH15, MTNR1A, CLN3, GALR1, MBD5, CRIPTO, SLC6A1, LHB, C19orf12, HACE1, CHRNA4, ASXL1, HTT, PDCD1, COL9A3, FAT4, MRE11, VPS35, GABRB3, BMAL1, GAD2, PLCB1, APOB, BLTP1, RAPSN, LGI1, GLI2, IGF1R, BGLAP, CYP2A6, NAGA, EPRS1, ANK2, PER3, CD36, GALNT17, LIMK1, TH, FIG4, SMARCB1, DPYSL5, COL5A2, TDO2, SLC12A3, LRP2, PODXL, GRM2, IL1RAPL2, ASMT, SMARCA4, TNF, CIT, ACTB, PDGFRB, FDFT1, CNTN6, DNAJC13, PRKCA, IGFBP1, DNAJC5, RGS10, CLDN5, TBK1, NRG1, IFT88, NISCH, HRH1, VCAN, PGAP2, PEX16, CAMKK2, GRIK1, FEV, AGT, MDH1, ROR2, SCN1A, GRHL3, KCNH2, PPBP, DDIT4, IFNA1, KDM1A, LGALS3, PIGL, FGF23, MYO18B, CEP104, VEGFA, FGFR3, PENK, SCD, SYN2, IL5, KMT2C, SOCS1, HTR3D, DGUOK, DRD1, CHRNA7, CHRNA3, CFH, IL16, TRPV4, AIF1, PER2, FMO3, ATP2A2, KDM1B, PSAP, NTS, PRMT7, CDH17, DCX, NODAL, SCN4A, PSMD9, CYP27B1, SLC1A2, SLC3A1, HBB, EFNB1, TUBA1A, NVL, FAF1, DPP4, MTR, DYNC1H1, PRKCG, CD80, KIAA0753, B3GALT6, HSD17B4, WDR35, CRLF1, GCLC, CC2D2A, PARK7, ARRB2, NCF1, CBFB, FLNB, AQP4, PNLIP, MANBA, PEPD, TMEM216, DLG1, EXTL3, ZIC2, ASXL2, KRAS, ALX4, SETBP1, CHD7, SPTLC1, SLC6A4, TFRC, OGG1, USB1, GATA1, HTR4, ADCY5, TRIO, ATXN1, SOX11, PAPLN, CCL3, TMEM94, JMJD1C, EDARADD, MAPT, SRC, APP, MAP2, CSNK2A1, NT5E, EBF1, LTF, TP53, IQSEC2, BIRC6, ATP2B4, TBP, DEAF1, FXN, NEGR1, CDKL5, RECQL4, YWHAH, SIX3, FREM1, NLRP3, CPN1, DPH1, PITX1, DGKH, MT-ND5, M6PR, PTH1R, IL12B, CAMK2A, BACE1, DLGAP1, NLGN3, HSPA4, DLG4, LMNA, AMPD2, RAB3GAP2, BMP7, HMGB1, ITGAL, FAS, HCN1, SLC38A8, PCDH19, AP2M1, CXCL8, KDM3B, OTX2, BMP4, DAO, C4B, LIF, HPX, NCAM1, ALDH1A1, HCRTR2, CAMP, RYR1, DPYSL2, ADORA1, ADRA1A, SMIM30, KDM5B, CFAP410, KMT2A, DNASE1, CBL, FLNA, SCN8A, PIR, ZGRF1, AKR1A1, ALS2, FOXP2, CRKL, NIPBL, MEN1, ENO1, IMPA1, HSPB1, CUBN, CIC, EDNRA, COL1A2, IRF5, CD14, ORC4, CSF1R, DRD3, EYA1, CELF4, KCNQ3, MMP9, CACNB2, GRIN3A, UBN2, PREP, GFRA1, BCL2A1, SLC30A3, SNAP25, LIFR, MAPK3, ALDH2, CRHR1, MRAS, GNAO1, DICER1, DLL1, ASXL3, ZFPM2, MFN2, PTX3, HSPD1, RHOA, GPT, ITGB4, NOS1, LZTR1, PDZD7, MSH2, UBE3C, RGS4, GABRG3, CDKN1C, IL2RA, MDGA1, STXBP1, VEGFC, WASHC5, AEBP1, IRF2BPL, KCNJ10, AGTR1, AARS2, SNCG, IPO8, AUTS2, PIGT, UCN, EBF3, PTH, HNF1A, SLC6A3, IL1RN, BRAT1, LRFN5, GJA5, KMT2D, NOS3, PGR, PARD3B, IL19, AVPR1B, INPPL1, GRIP1, GNB3, PPARG, DNAJB6, HTR6, HSP90B1, HSD11B1, CNR2, MOG, MTHFR, FCGR2B, PTPRT, TYMP, ACADS, STAT4, RELN, PTCHD1, NAGLU, TAF1, WNK3, NANS, ETFDH, TSLIG3C, CSMD1, GHR, CTSD, CYP1B1, GH1, ATP2B3, POLGARF, TAAR1, NGFR, TNIP1, ATXN7L2, MCCC1, CYP3A5, CCDC68, ADRA2B, TBR1, PLP1, RASA1, SERPINA7, AKR1E2, PCARE, GRM8, ANKK1, TLR4, CASP3, KIAA0319L, CD40LG, ATP2B1, NFIL3, PURA, RNASEH2C, NSF, ALG9, PTPRD, HTR1A, FOSB, PRKAR1B, ULK4, IGFBP2, DPP6, COL5A1, PRL, IL6ST, ERCC1, MCTP2, GFAP, FH, FGFR2, ZDHHC8, TLR2, NPY5R, ADAM10, SORCS3, GRM4, NBEA, PAX3, DLG2, LAMP1, DIP2A, DPM1, ATXN7, DISC1, HESX1, CALCA, ATN1, TACR2, ADCY10, WHRN, PSMB8, CSF3, PPARA, NRXN1, ITGB1, AANAT, PAWR, CASP8, PCSK5, BICC1, TRPM3, SLC2A3, MECP2, CD68, BDNF, GADL1, SLC1A3, TUNAR, LCAT, PLCG1, MAN2B1, TTPA, CDK5, GLI3, HES7, RNF123, GABRA2, SLC6A9, DRD4, RORA, SCN1B, PXK, FCGR3B, HDAC6, UCN2, CCL4, ZEB2, KCNK2, WDFY3, HIRA, RRM2B, ADRA2A, SERPINE1, LTBP2, TGFB1, RPS23, FYN, LEP, NRGN, MED13L, ADCYAP1R1, ZBTB24, CXCL12, SETD2, DAGLA, PDE9A, PSEN2, SIRT2, TMEM107, STAT3, CR1, PTPN11, ZCCHC14, CRYAA, ANK3, GPR50, GRIK3, IGFBP3, PAFAH1B1, HCRT, AHDC1, HP, COX5A, TOR1A, PLK2, PANK2, RCL1, TRPC4, GRIK5, GNRH1, DLK1, HSPA8, HCAR2, ADAMTS2, DHRS9, DNMT3B, CSNK1E, HNRNPK, ABCC1, TRAF6, MYO3A, SYNGAP1, CDH11, TNRC6B, USP8, PTK2B, ZFP57, TBX1, ITPR2, LEPR, KDM4C, DCC, HLA-DRA, AP1S1, S100A10, SORCS2, GRID2, HLA-B, TIMELESS, KIF7, SLC18A3, SERPINA3, AGRN, TMEM67, HNRNPA3, PBX1, KCNMA1, MMP2, SLC7A6OS, NPAS2, PIGV, PDSS1, LAPTM4A, SLC18A1, NTRK3, CP, SIRT1, FASN, ERF, HDAC8, GABRA3, ABCA13, PPIG, ASTN2, AMY1B, ADAMTS19, GAP43, GNAI3, ADCY2, XYLT1, CRHBP, MAOA, WWC1, PIGN, FANCL, INSR, SAT1, RET, PLA2G4A, EPG5, TAB2, TLR3, SLC6A2, JMJD8, NEFL, RPS27A, CDC73, PRKACA, CCKBR, COL6A3, TYK2, SKIC2, NTRK1, MYH7, NPR2, COL3A1, ABL1, NF1, TOP2B, STX1A, CTSA, CSTB, ATP7B, GNB1, LMX1B, BICD2, AGTR2, CHST8, BMAL2, TFAP2B, CLCF1, CFTR, OXT, DLGAP2, CHGA, POLG2, PRKCE, DVL3, EED, ADCYAP1, GLT8D1, RXRA, F2, CDKN1B, SLC18A2, TGFB3, CHRM5, CPLX2, PPARGC1A, ACVR2A, ERCC2, HTR1D, MAG, SLC17A5, PHIP, COQ2, MSX1, SMO, MC2R, TNFAIP3, APOL4, PRKN, GNA11, TRPC5, IRAK1BP1, TWIST1, SCN2A, LIPG, MT-CYB, PIEZO2, OPA1, COL6A1, CYP2D6, XDH, COL9A1, SMPD1, USH2A, BMPER, ASPH, VIM, CCDC22, RAPGEF3, EDA, C4A, ITGB2, CHRNA2, LRP4, SPTAN1, TBX5, HLA-DRB1, SGCE, LPP, KCNB1, DPH2, WNT5A, IFNB1, PITX2, ATP1A2, NPPB, SLC8A1, ELN, RYR2, SMC3, ATXN2, TAC3, STAT1, FAAH, PKDCC, KAT5, SYNE1, CACNA1A, TRRAP, GABRA1, FXR1, TRAPPC9, ZBTB20, MT-ND2, HYAL1, ENO2, NUDT12, TREM2, PPT1, PRKACB, SHANK3, MAP2K2, SYNJ1, CAMK2G, MORC1, TCF4, CHI3L1, PTGS2, CC2D1A, RUNX2, NDST3, CHCHD10, PRKCH, SOST, VPS13C, OPRPN, VDR, EIF4E, TWIST2, RPL36A-HNRNPH2, TSC22D3, IDO1, KIAA1586, BRCA2, GRIA2, SNAP29, CACNA1C, PHGDH, CNTNAP2, NEFH, TUG1, GABRA5, CALR, IL33, GCH1, PIGQ, ALAD, ATXN8, P2RX7, GP1BB, TBX2, NEK1, DBP, INS, ATRIP, TANC2, GALC, IMPA2, CUL3, HOMER1, REN, HLA-DQB1, OSTF1, IFT74, IL2RB, IFNAR1, NPAS3, SLC5A7, TNFSF4, GLE1, COL12A1, NGF, FGF8, NALCN, TRPS1, EPCAM, GJA1, CNTF, FOXP3, KDM6B, SOS1, EPHA4, COL1A1, HSPA9, CBS, FOLH1, RREB1, SMC1A, FKRP, NKX2-5, MC4R, RSPRY1, RAI1, FA2H, NPY, LRRK2, ZSCAN31, GALR3, MT-ND4, GPC4, PDLIM5, FKBP4, SOX2, PARP1, GDNF, LMAN2L, ATP1A1, ARRB1, EPO, ALOX5AP, ZSWIM6, ANXA11, NFIX, MT-CO3, GMIP, NDUFS4, TGFBR2, CRY1, ADIPOQ, ERCC6, SMAD4, POLG, PRODH, SERPINA1, AKR1C2, SLC6A15, KCNQ1, DGKG, TGIF1, GRIN2A, SGK1, ICOSLG, ADH1C, SELP, TTC9B, COL11A2, RTN4, CLOCK, PLAT, PLA2G6, NOL4, TIMP1, ATXN3, ACAN, ABCC9, ITPR1, HTR5A, FAM20C, CYP2C19, CACNG5, MOCOS, PECAM1, MIF, GRM7, LPL, FCGR2A, APOA4, IL18, GSR, DPP10, CCND2, PFN1, MUSK, ARID1A, HSPG2, BRAF, KAT6B, AADAT, PDE4A, DIO2, IRF6, GNAS, TRH, CD40, OSTM1, GLO1, IRAK1, MAF, UCHL1, GRIA3, CDK13, MYC, MAPK8, OPTN, NDUFV2, DGKI, CYTH2, ARC, ADRA2C, CORT, GPHN, NSUN2, TTN, COL2A1, GALR2, SPAST, DDC, SPECC1L, CACNA2D1, EXT2, SLC35C1, TPH2, RBP4, GRIA1, IL2, TTF2, CHST3, OTC, BCL2L1, FGF20, PTPN22, IL3, FGF14, CISD2, NR3C2, MARCKS, EDN1, JUN, CSGALNACT1, TRIP11, PRPH, VGF, SDHB, EIF4B, COL11A1, HK1, PON1, NSD1, PHF21B, ADH1B, CHAT, SOX9, KDM3A, KIT, ATG7, TMEM106B, PLG, CCR5, MADD, RTL1, GJA8, PHOX2B, SLC12A6, CXCL10, ZMPSTE24, SBF1, HDAC4, GRIN2D, GNAT2, GPM6A, GRIN2C, TARDBP, SIM1, PPP3CA, WNT9B, PROP1, CLU, RPL10, S100B, AIP, SETD1A, BUB1B

Column: mmc1.xlsx-Intersection_target-name; mmc1.xlsx-Intersection_target-shared_name
Genes (173): PPARA, EP300, CNR1, SCD, PIK3R1, HRAS, PON1, DPP4, TYR, NR1H4, AGTR1, BCL2, COL18A1, SCN5A, SHH, SLC6A3, CXCL8, MAPK3, PLA2G4A, PTPN11, IL1B, PDGFRB, PLG, CAT, MAPK1, CREBBP, CDKN1A, NEK1, HSD11B1, GSK3B, PARP1, CASP3, LRRK2, PIK3CA, MAPK14, RXRA, NR3C1, FGF2, MAOA, CALCA, SNCA, NR1H2, EIF2AK3, ACHE, VCP, CYP1A2, RHOA, MIF, PYGM, HMGCR, MAPK8, RAF1, DRD4, PGR, EDNRA, SMARCA2, PTGS2, FAAH, MAPT, HSPA5, HTR2A, DNMT3A, MMP9, PRKCD, TGFBR2, LDLR, DHCR7, KCNQ1, TNF, ESR1, ALDH2, SLC2A1, PSMB8, CYP19A1, FGFR2, NOS2, AKT1, TBK1, ICAM1, ALOX5, CYP2C19, GUSB, ABCC1, PIK3CG, SLC6A4, ADAM10, ACE, MT-ND4, SCN9A, SRC, BRAF, COMT, REN, MTOR, CYP27B1, AKR1A1, ITGB1, MMP1, CYP1B1, FGFR3, MAP2K1, ESR2, FASN, ALB, VCAM1, BAX, PSEN1, IRAK1, CTSD, DRD2, NR3C2, GSR, AR, IGF1R, HTT, ERBB2, APP, SELE, RET, EGFR, CCND1, RBP4, MPO, STAT3, ADA, IL2, NQO1, SERPINE1, TGFB1, IL6ST, HSPB1, F3, F2, G6PD, SHBG, CYP27A1, PLAT, EZH2, NR1H3, PPARG, ADRB2, ABL1, KIT, IGFBP3, ABCB1, CFTR, XDH, CASP8, PSEN2, KCNH2, MYC, CSF1R, CYP17A1, CASR, TTR, CYP3A4, CXCR4, JUN, PSMB4, CYP2D6, NTRK1, BCHE, SMARCA4, IGFBP1, BACE1, FGFR1, INSR, TP53, CYP2C9, MMP2, ADRB3, SIRT1, PLA2G2A

Column: mmc1.xlsx-Betweenness_unDir-name; mmc1.xlsx-Betweenness_unDir-shared_name
Genes (43): COMT, MAPT, ALB, EGFR, SIRT1, PPARG, EP300, GSK3B, CASP3, MMP2, ACE, TP53, MAOA, MYC, PTGS2, TGFB1, PPARA, MAPK3, IL1B, G6PD, NTRK1, HMGCR, GSR, IL2, TNF, CCND1, MTOR, VCP, ERBB2, BCL2, CXCL8, STAT3, ESR1, MMP9, JUN, SRC, APP, NR3C1, SNCA, HSPA5, MAPK1, AKT1, CYP3A4

Column: mmc1.xlsx-Closeness_unDir-name; mmc1.xlsx-Closeness_unDir-shared_name
Genes (39): IL1B, SNCA, BCL2, MMP2, ALB, IL2, HMGCR, MMP9, APP, HSPA5, ESR1, MTOR, CASP3, STAT3, MAPK1, EP300, MAPT, PPARG, TNF, GSK3B, MAOA, AKT1, SRC, CYP3A4, SIRT1, NR3C1, ERBB2, ACE, CCND1, TP53, MAPK3, EGFR, CXCL8, TGFB1, JUN, PPARA, PTGS2, MYC, NTRK1

Column: mmc1.xlsx-Degree_unDir-name; mmc1.xlsx-Degree_unDir-shared_name
Genes (37): BCL2, CASP3, ERBB2, JUN, IL2, CYP3A4, HMGCR, PPARA, GSK3B, TGFB1, EGFR, MMP9, AKT1, CCND1, PPARG, TP53, SIRT1, EP300, MAPK1, ESR1, MTOR, MAPK3, ALB, HSPA5, IL1B, NTRK1, MMP2, STAT3, MYC, SRC, APP, PTGS2, CXCL8, ACE, NR3C1, TNF, SNCA

Column: mmc1.xlsx-Core_targets-ACE
Genes (36): CYP3A4, HSPA5, SNCA, HMGCR, ERBB2, PTGS2, SIRT1, MMP9, MYC, PPARA, MTOR, TNF, CCND1, EP300, EGFR, MAPK3, CASP3, IL1B, MMP2, STAT3, ESR1, SRC, TGFB1, ALB, BCL2, PPARG, GSK3B, TP53, JUN, NTRK1, NR3C1, AKT1, APP, CXCL8, MAPK1, IL2

Column: mmc1.xlsx-Compound-target2-PTPN1
Genes (200): TRPV1, FASN, MMP13, CDC25B, SYK, MERTK, SMO, HPGDS, CYP2D6, MAPK10, NPC1L1, ECE1, ITGB5, PTGER3, HSD11B2, PRKCH, PRKCE, OPRD1, AKR1B10, CCND3, INCENP, CYP51A1, PDE10A, KIT, CHRM1, F2, CCNB1, ALK, ESR1, LTB4R, SERPINA6, EDNRB, PRKCB, PTPN1, SLC6A2, ITGB1, CDK1, POLB, PCSK7, CCND1, CNR2, CPT1A, MAPK14, MAPK8, HAO1, CASR, ALOX12, CCND2, CYP19A1, PDE4C, SLC10A2, TGFBR1, EPHX2, THRB, FABP1, APH1B, MDM2, APH1A, CES2, FNTA, TNF, HMGCR, PPARG, CTSK, S1PR3, BCHE, PTGS2, PDE4B, PGGT1B, PPARA, PDE4D, PSEN1, MAPK13, TKT, SLC16A1, CD81, PRKDC, IL6ST, NR1H3, CYP17A1, PDE2A, CDC25A, S1PR2, IDH1, PIK3CB, PLA2G4A, PTGER4, ITGAL, RORC, HCRTR2, CCR1, CYP2C9, S1PR1, PTGES, PTGER2, PTPN11, AGTR1, DRD2, PTGER1, CRHR1, EDNRA, BACE1, MMP3, NOS2, ALOX5AP, GRM1, LIPE, LSS, MDM4, ALOX5, PYGL, MAP3K20, CFD, MTNR1B, GRIN2A, ACKR3, HSD11B1, CYP2C19, PDGFRB, MAPK11, GRM2, ADORA1, AKR1C3, ITGA4, RORA, ACHE, ITGB3, CDK4, AVPR1A, PFKFB3, ADORA2A, MMP2, NCSTN, PIK3CA, NR1I2, PTGDR, HTR1A, APP, F10, SLC6A4, AR, KIF11, KDR, ITGB2, AURKB, PLA2G1B, PTPRF, SIGMAR1, CTSA, GLRA1, VDR, PTGDR2, GRIN1, THRA, SHBG, OPRK1, PGR, CTSD, PTGFR, ICAM1, ESR2, RASGRP3, SHH, PSEN2, CYSLTR1, ACP1, CNR1, CXCR1, SLC6A3, TRPM8, CDK8, PRKCA, MMP1, TGFBR2, TOP2A, KCNH2, CCNT1, MTNR1A, PTPN2, ITK, AMPD2, ITGAV, NR3C1, G6PD, PDE4A, MTOR, DHCR7, MET, FNTB, PPARD, GRIA2, TACR2, PSENEN, HCRTR1, TTK, TACR1, ACE, NR1H2, CYP3A4, CHRM2

Column: mmc1.xlsx-Compound-target2-SLC18A3
Genes (219): LTB4R, BRAF, APH1B, HSP90AA1, MAPK1, RORC, PDE10A, TGFBR1, MAPK12, IRAK4, SOAT1, GCK, VAV1, CXCR2, CCNC, PDE4D, PDE4B, CNR1, SCARB1, EGFR, CDK8, ADORA1, CCNB3, MTNR1A, AVPR1A, CCND3, CDK4, CDK6, KLK3, PLCG1, KDR, SLC6A3, CA9, HCK, EZH2, SLC5A1, NCSTN, CCKBR, MERTK, VDR, TYRO3, BACE1, PIK3CG, PGGT1B, PDE3B, CHRM1, AURKA, CA12, ERBB2, CDK9, FAP, CDC25B, PRKCD, CCNT1, FAAH, MKNK2, KIF11, LCK, CDK5, CCNB1, AKR1B1, ADORA2A, PRKCG, HCRTR1, TTL, JAK2, MAPK8, OPRM1, PSENEN, TSPO, GPR88, CACNA1B, ADAM17, ADA, ROS1, ITK, CCNH, FGFR3, CSNK1A1, AKR1B10, AMPD2, SLC6A1, NQO2, CCNA2, CCNE2, SYK, ADORA3, PIK3CA, PYGL, ALK, REN, PDE5A, DRD2, IKBKE, TOP1, GSK3B, PTGS2, PDE4C, GLRA2, HCRTR2, MAP2K1, PDE7A, MTNR1B, MAPK14, RIPK2, ABCB1, MMP13, JAK3, HTR2A, PIK3CD, CDK2, CASR, IMPDH2, PRKCQ, SMO, PRKCH, HRAS, CA1, KCNH2, AR, ADORA2B, HTR2C, CFD, SMYD2, F2, OPRD1, CCNE1, CCND2, CYP19A1, ESR2, ABL1, TBK1, FGFR2, DRD4, FASN, PLA2G1B, SHH, FFAR1, SLC5A2, CDK5R1, AKT1, APH1A, CA2, FGFR1, PFKFB3, TNF, PGR, FLT1, MMP1, GBA1, CNR2, TRPV1, CACNA1H, JAK1, CCNB2, PSEN1, IGF1R, F2R, UPP1, HSD11B1, CAPN1, PDE1A, CCND1, ATP12A, MET, AXL, GRM5, PIK3R1, F10, CAPN2, PRKCE, MTOR, FKBP1A, MAPK9, MCHR1, PIK3CB, MDM2, OPRK1, GRB2, APP, RPS6KA5, PRKCB, GLRA1, P2RX3, CDK1, ESR1, PSEN2, GABRA5, GYS1, NR3C1, CSF1R, MAP3K8, CDC25A, MAP3K7, SLC6A4, NTRK1, SRC, PDPK1, S1PR3, PRKDC, CTSB, TACR3, VHL, S1PR1, PLA2G7, TNK2, PDE4A, CTSD, SLC16A1, EPHX2, RIPK3, FKBP5, CASP3, TAB1, CTSL, AURKB, PDE3A, SLC29A1, CDK7

Column: mmc1.xlsx-Compound-target2-PTGS1
Genes (217): CCR1, SSTR5, PFKFB3, AKR1C4, PRCP, HSP90AB1, UGCG, SSTR4, GSK3B, PIK3CD, CDK5, MTNR1A, IGF1R, PARP1, AURKB, CCNE1, GABBR1, AMY1A, GRK6, CA14, C5AR1, AGTR1, IRAK4, RXRA, HPSE, MAOA, MPG, HAO1, NOX4, LRRK2, ADORA2B, NCOA2, PTGS2, MTOR, ALOX5, HSD17B2, CXCR1, CA4, ALOX15, HCRTR2, MAPK14, MTNR1B, TYR, PDE2A, VEGFA, CHRM1, PI4KB, MAP3K20, EGFR, MAPK9, CA9, ESRRA, MMP2, EZH2, LGALS9, MMP9, CA12, AKR1B1, PYGL, GABRA1, ABCB1, XDH, BACE1, ALOX5AP, PTPRS, MDM4, CA2, JAK3, CA6, SSTR3, CA1, P2RX7, HCRTR1, TOP1, TTR, CAT, BCL2, GCK, SYK, APP, NEK6, PIK3CB, FGF1, SSTR2, TACR3, PER2, AKR1C2, F2R, SSTR1, HMGCR, TYRO3, JAK1, DAPK1, ADORA2A, MMP3, AHR, GPR35, AKR1C3, CAMK2B, MERTK, PDPK1, AXL, MMP13, MMP1, NR3C1, FGF2, CA3, AURKA, CD38, CYP51A1, NTRK3, ST6GAL1, TACR1, TGFBR1, CCNB2, PYGM, DYRK1A, LGALS3, P2RX3, NPY5R, ABCC1, TERT, GABRA5, TNKS, CRHR1, CA7, KDR, NUAK1, HAS2, AKR1C1, ESR1, KCNA5, ADORA1, CDK4, JUN, ARG1, PIK3CG, MAPK8, JAK2, CA13, AKT1, ICAM1, VCAM1, CNR1, CSNK2A1, SELE, PRKACA, MMP12, GLO1, PIK3CA, SHBG, CCNB3, NR1H4, TGFBR2, PLK1, CFTR, NR1I2, CDK5R1, ESR2, CCND1, PLA2G1B, SORD, ABCG2, SMO, AVPR2, NTRK2, CYP1B1, CDK1, SLC22A12, PIM3, PIK3R1, MAPK11, ACHE, FLT3, PRKCA, SRC, CFD, PIM1, SLC6A2, MDM2, PTAFR, PKN1, KCNK3, GRM5, ADORA3, CDK2, F2, CTSS, AKR1B10, CA5A, KIF11, TNKS2, ALK, HSD11B1, PIK3C3, PTK2, ALOX12, MET, CCNB1, LCK, AVPR1A, PIM2, AKR1A1, NEK2, NTRK1, BCL2L1, PDE10A, CNR2, HSD17B1, CDK6, MAPT, AR, CCNE2, DRD4, CYP19A1, HSP90AA1, MPO

Column: mmc1.xlsx-Compound-target2-MCL1
Genes (272): HSD17B2, ALOX5AP, CYP1B1, OPRD1, PPOX, PFKFB4, GSK3B, PLK1, CXCL8, CA12, SRD5A1, PDE4B, FNTA, PARP1, HDAC2, PTGIR, GRK6, CXCR1, ABAT, GPR35, PTGER1, HSD11B1, FAAH, MAOB, ADRA1A, ADORA1, CPB2, EPHX2, HDAC1, CAMKK1, PIM1, GRM5, ODC1, KDM4C, MMP12, HSF1, PTAFR, HSD17B1, AKR1B10, CSNK1G1, PIK3CD, TAAR1, MTOR, ATM, F2, PTPRS, CAMKK2, CA5A, CA6, NAAA, KDM4E, PDE10A, OPRK1, MET, AKR1C1, CA1, NEK2, PTGES, BRS3, CCNE2, PKN1, SCN9A, GABRG2, DHODH, CPT1A, CNR2, CD38, CDK5R1, PLA2G2A, MAPKAPK2, MPO, ABCB1, AKR1B1, CYP1A2, MMP13, CREBBP, INSR, DYRK1A, PYGL, DYRK2, FOLH1, TERT, ITGB1, RHOA, DAPK1, PTGER4, IGF1R, ALOX12, KCNA3, AURKB, CDK5, DRD4, NOS2, PDE4A, GSK3A, CAMK2B, SLC6A3, AVPR2, BCL2, ABCC1, CCKAR, BCHE, PLG, GYS1, AKR1C4, DNMT3A, P2RX7, MDM2, PIM2, PDE4D, NEK6, CBR1, MCL1, CSNK2A1, CDK2, AMY1A, CA3, TNKS2, PIK3CA, AGTR1, CA2, KDM5B, TOP2A, ALOX15, ALK, JAK1, PGGT1B, CDC25A, CCNE1, SLC22A12, ADRA2C, CFTR, AKT1, MAPK8, KDM2B, ADORA2A, HCRTR1, MPG, ITGB3, ADORA2B, GABRB3, PIM3, HSP90AA1, MYLK, NR4A1, CCND1, ACHE, PTGER2, HMGCR, NTRK1, MME, CYP19A1, AHR, TNKS, MMP2, PTGDR2, LIMK1, TGFBR1, AKR1C3, CDK6, MTNR1A, BACE1, PDE4C, CTSA, KDR, HCRTR2, TTR, LDHA, EGFR, DGAT1, MAOA, ITGB6, CDK4, CA13, GABRA2, EDNRA, ABCG2, APP, PTK2, KDM6B, CDK8, GABRA3, ITGB5, ACE, ADORA3, METAP2, GABRA1, KIT, CA4, JAK2, TBXAS1, ESRRA, XDH, ADRA1B, NOX4, CCNB2, CNR1, KDM5A, PGR, PTGER3, MAPT, FLT3, APEX1, ESR2, PTGS2, CA9, FNTB, PDE7A, CMA1, HDAC3, ADRA2B, AKR1C2, PDE8B, LDHB, GABRA5, HSPA1A, BRD4, AXL, CCNB1, KDM5C, PTGS1, SLC16A3, TOP1, AKR1A1, SRC, CDC25B, ITGAV, HPGDS, PIK3CB, PLA2G1B, PTGDR, AR, CA5B, TBXA2R, PFKFB3, NOTUM, TYR, ESR1, HRH3, GLO1, PTK2B, ST6GAL1, CCR2, CLK4, CCNB3, CA14, NUAK1, MKNK1, PIK3CG, CDK1, MAPK14, PARP2, TYK2, SYK, PRKDC, CCR9, CASP1, ALOX5, OPRM1, MMP3, MAP2K1, ARG1, ADRA2A, MCHR1, KCNA5, CCNC, CSNK1D, CA7, PIK3R1, PDE5A, MMP9, SLC6A4

Column: mmc1.xlsx-Compound-target2-PTGS1_1
Genes (152): AHR, MAP2K1, AKR1C4, AKR1C2, ADORA3, CAT, GLO1, HSD17B2, SLC22A12, SRC, GPR35, CSNK2A1, F2, PLA2G1B, NEK2, CA13, CCNB2, NUAK1, TERT, EGFR, INSR, CA4, AURKB, KDR, CA6, BRAF, ABCC1, PFKFB3, NEK6, CA1, SLC5A2, ALPL, TTR, SIRT5, MMP13, ELANE, CASP6, CCNB1, HPSE, ADORA2A, AKR1C1, CA14, CASP2, HSP90AA1, FGF1, CDK1, BCHE, CAMK2B, LCK, TYR, PARP1, CDK5R1, PLK1, ALOX5, DAPK1, AKR1C3, GRK6, TOP1, MET, PYGL, PIK3R1, ABCB1, APP, DRD4, CD38, SSTR3, ESRRA, CYP1B1, TRPV1, ADK, SSTR4, P4HTM, SSTR2, MPG, CFTR, AVPR2, CASP7, CASP8, ACHE, PTPRS, MMP12, AXL, PIK3CG, PRKACA, ESR2, EDNRB, ARG1, CYP19A1, EDNRA, TOP2A, SLC6A2, CCNB3, ALK, CASP3, HSD17B1, MMP2, CA12, FLT3, MAPT, SLC5A1, AKR1B10, CDK5, CA3, SYK, HAS2, MAOA, PIM1, IGF1R, ESR1, PTGS2, SIRT2, HSP90AB1, MPO, GSK3B, MMP3, NOX4, MYLK, BACE1, TNKS, ALOX12, PKN1, SSTR1, ABCG2, AKR1B1, SSTR5, APEX1, SIRT1, ADORA1, CA9, ALOX15, CA5A, LGALS3, CXCR1, KDM4E, CA7, CA2, LGALS9, AKT1, PTAFR, NCOA2, RXRA, CDK6, AMY1A, MMP9, FASN, VEGFA, XDH, TNKS2, CDK2, PTK2, FGF2, AKR1A1

Column: mmc1.xlsx-Compound-target2-CNR1
Genes (351): OPRM1, PRSS1, PDE10A, AXL, SLC22A12, HTR1D, PLEC, IGF1R, PTK2, CXCR2, ITGAV, RBP4, ESR1, TYK2, PIK3CD, ESRRA, CCKBR, BCHE, PREP, XDH, SLC6A4, AOC3, GRM5, ELANE, CHRNA6, FAAH, NR1H3, CAPN1, MAPT, JAK2, CNR2, BDKRB1, VDR, GRK2, TOP2A, CCNB3, CHRNB4, PLA2G2A, SLC6A2, AKR1C4, TTK, CHEK1, PDE7A, AKR1C3, CDK8, LYPLA2, MMP12, HTR1A, ALOX12, PDE3A, TRPV1, KDR, TRPA1, FDFT1, ACP3, MDM2, GRM3, PSEN2, PRKCG, TDP2, HCRTR2, HSD11B1, TTR, CDK9, TERT, ADRA1D, HMGCR, ADORA3, PLA2G7, CTSL, KCNK3, CYP1B1, CTSK, UTS2R, ALOX15, MCL1, EZH2, PABPC1, CA12, CD38, MPO, PTGES, XIAP, MMP3, HSD17B1, CDC7, AURKB, PRKDC, CHRNA4, GABRA5, ROCK2, ALK, TSPO, SRD5A2, MTOR, APEX1, OPRD1, AVPR2, NOX4, AKR1C2, CXCR1, EGFR, APH1A, CCNB1, ITK, KCNJ3, CA2, PKN1, CHRM4, APH1B, JAK1, TNKS2, ABCC9, MGLL, MMP8, TNK2, CASP7, PTGER4, AKR1A1, KCNJ5, CA14, CCND3, CA3, AMY1A, IL6ST, IDH1, NR1H4, SRD5A1, FUCA1, MAPK1, AHR, PIK3CA, GLO1, TGM1, SYK, NR1I2, PKM, CHRNB2, SCN9A, REN, PARP1, SORD, ODC1, PTGER2, ADORA2B, BRS3, CA5B, GRM2, CYP11B1, PTGER3, HTR2C, ESR2, HTR1F, MMP13, PDE3B, CYP11B2, PLA2G1B, HIF1A, NR3C1, CMA1, EPHX1, GPR35, MAOA, CCNB2, GBA2, CHRM3, ADORA1, CDK5, SAE1, ADRB2, ITGB3, TYR, CCNC, CA1, GSK3B, GRM6, AKR1B1, MMP7, MAP3K14, DRD2, DRD4, CYP19A1, HSD17B7, CDK1, CHRNA3, LIMK1, CHRM1, CA5A, MAP2K1, CBR1, GABRA3, CASP3, GSK3A, PLA2G10, CDK2, PSENEN, CCNA1, ABCC1, MYLK, ERBB2, AURKA, KIT, F2, PIK3CG, PLA2G2C, CCND2, LYPLA1, CHRNA5, IMPDH2, AKR1B10, APP, GABRG2, CTSB, CA7, CDK4, PSEN1, PDE4B, CPT1A, ABCG2, INCENP, SHBG, NUAK1, HSD17B2, SRC, MMP14, ADRB3, VCP, PDE4D, DNM1, CHRM2, CASP1, ST6GAL1, TRPM8, SIRT1, PDK1, SLC6A3, P2RX7, CASP8, FKBP1A, NEK6, TGM2, AKR1C1, GRK6, DPP4, FLT3, CFTR, CYP17A1, GRM4, PFKFB3, SCN10A, CHRNA2, TACR3, NTRK1, CCNE2, ADAM17, CHRNB3, CA4, PTGS2, CA6, GABRA1, NPY5R, GRM8, ABL1, CSNK2A1, JAK3, MMP2, CRHR1, BACE1, ADORA2A, HTR1B, GCK, ARG1, CAMK2B, MME, PIK3R1, F2R, KCNJ6, GABRA2, CSF1R, HSP90AA1, CDK5R1, IKBKB, MMP9, AKT1, PPIA, NOS2, PNP, F10, TNKS, DAPK1, GABRB3, ACHE, MPG, AR, PIM1, CHRNA7, HSD17B3, FBP1, CFD, ITGA2B, UGCG, DBF4, MAP3K5, ADRB1, CA13, NAE1, INSR, CCND1, PTPN1, NOS1, TOP1, UBA2, IMPDH1, CA9, NEK2, EIF2AK3, KCNK9, ELOVL6, CDK6, P2RX3, MAPK14, ALOX5, CCNA2, HTR7, CCR1, PLK1, KDM4E, NCSTN, HCRTR1, CTSS, PYGL, PIK3CB, PLG, MET, HRH3, PTPRS, EPHX2, PSMB5, MAPK11, CCNE1, MMP1, GABRA6, HTR6, ABCB1, MAPK9, BRD4, SCN2A, CTSV, CREBBP, F13A1, PTGS1
